Paper: PMC13518173
Gene lists read by software from the paper's tables and supplementary files (Rummagene). Names were converted to human gene symbols, whatever the organism studied; row order is not kept.

Column: v1.xml-Table_2-Gene
Genes (37): ADCY2 ALDOC AR CAMK2D CBX2 CTNNB1 CYP11B1 CYP21A2 CYP26A1 DMRT1 DMRT2 ERBB3 ESR2 FIGLA GATA6 GDF9 GLI2 GNG13 HSD3B1 KCND2 LDB1 LHB LHCGR LHX9 NDP NOBOX PIK3AP1 POF1B POR PPARA RARA SRD5A2 STRA8 TGFBI TRIM28 TSPO ZFPM2
